Paper: PMC7972339
Source: Rummagene, which extracts columns of genes from supplementary tables. Genes are given as human symbols even where the study used another organism, and not in the table's order.

Column: 12920_2021_Article_937.nxml--Gene
Caption: the chip, were then analyzed by MALDI-TOF MS. MassARRAY primers are shown in Table **2**  MassARRAY primersHTR3BAPOECYP2C9*3KIF6HMGCRABCB1HTR7SLCO1B1CETP
Genes (8): ABCB1 APOE CETP HMGCR HTR3B HTR7 KIF6 SLCO1B1
